Gene lists read by software from the paper's tables and supplementary files (Rummagene). Names were converted to human gene symbols, whatever the organism studied; row order is not kept.

Genes (8): BRAF, EGFR, KRAS, MAP2K1, MAP2K2, MAPK1, MAPK3, NRAS
Column: cimb-46-00506.nxml-Table_1-Protein_Name

Paper: PMC11352951
